Gene lists read by software from the paper's tables and supplementary files (Rummagene). Names were converted to human gene symbols, whatever the organism studied; row order is not kept.

Genes (11): CCL3, CCL1, CCL20, CCL18, CCL21, CCL4, CCL25, CCL28, CCL5, CCL27, CCL19
Column: ijms-21-07619.nxml--Chemokine
Caption: CCL3, CCL4, CCL5, CCL18, CCL19, CCL20, CCL21, CCL25, CCL27, and CCL28 (Table 3 and **Table 4**)  Receptors for CC chemokines described in this review and their respective ligands and functions in a tumorCCR5CCR6CCR7CCR8CCR9CCR10

Genes (7): CCL20, CCL25, CCL21, CCL5, CCL1, CCL28, CCL19
Column: ijms-21-07619.nxml--Alternative_Name_of_the_Chemokine

Genes (6): CCR7, CCR10, CCR5, CCR9, CCR6, CCR8
Column: ijms-21-07619.nxml--Receptor

Paper: PMC7590012
